Paper: PMC9538974 (part 7 of 7)
Gene lists read by software from the paper's tables and supplementary files (Rummagene). Names were converted to human gene symbols, whatever the organism studied; row order is not kept.

Column: JCB_202111137_TableS2.xlsx-NAD_Downregulated_genes_GO_BP-Unnamed_92
Genes (35): ACTA2 ADM ALDH1A3 ASPN CACNB2 CAMK2D CNN2 DCLK1 ECPAS EEF1A1 EEF2 EYA2 FBN1 GFRA1 GHR GPR161 HSPB6 IFT52 IL16 MAP2K2 METRNL MYL6 NFATC4 OPHN1 PBX1 PDE3A PHKB RAB30 RECK SESN3 STAT6 TFDP2 TNRC6C WWOX ZBED3

Column: JCB_202111137_TableS2.xlsx-NAD_Downregulated_genes_GO_BP-Unnamed_93
Genes (34): ARL6IP5 CACNA1G CAV2 CAVIN3 CHRDL1 COL1A2 COPZ2 CRABP2 CRYAB DAB2IP DCTN2 DHRS3 EPHB6 EYA2 FAT4 FBXL7 GHR GRIA1 IGBP1 LMO3 LRRN3 PALM PEBP1 PROS1 PRRX1 RACK1 RBMS3 RTN4RL1 RWDD1 SH3BP5 SH3D19 SYNE3 TOB2 WWOX

Column: JCB_202111137_TableS2.xlsx-NAD_Downregulated_genes_GO_BP-Unnamed_94
Genes (29): ANKRD28 APLN ARL6IP5 CAT CILK1 CLIP3 CNN1 EEF1A1 FBN2 FEZ2 GHR HECW2 KCTD10 LBH LOX LRP4 MEIS3 NPTXR PC PPP1R14A RBM3 RBMS3 ROR1 SESN3 SH3RF2 SMAD6 SMARCD3 SORT1 TRARG1

Column: JCB_202111137_TableS2.xlsx-NAD_Downregulated_genes_GO_BP-Unnamed_95
Genes (29): ACAA1 AGTR1 ANPEP CDKN1C CORO2B COX11 DALRD3 ENAH EYA2 FGFR2 GHR LEPR LMNA MECOM MEIS3 MYORG NES NPY2R PDE3A PLEKHF1 PSMG2 PTH1R RBM3 RFTN1 TMEM100 UBXN1 USP13 VIM ZEB1

Column: JCB_202111137_TableS2.xlsx-NAD_Downregulated_genes_GO_BP-Unnamed_96
Genes (29): CLIP3 COX11 CTDSP1 DALRD3 EEF1B2 HSPB6 ITGA8 LMO3 LTBP2 MAP2K2 MAP2K6 MATN3 MECOM MYORG NFATC4 NOP53 PABPC4 PEBP1 RBMS3 SAV1 SIX1 SMARCA2 SPECC1 SSH3 THRA TPT1 TSPAN14 UBXN1 VEGFC

Column: JCB_202111137_TableS2.xlsx-NAD_Downregulated_genes_GO_BP-Unnamed_97
Genes (28): ADM AKAP12 ARL6IP5 COL12A1 CRABP2 DCLK1 DCTN2 EEF1B2 GPX3 HDAC5 HECW2 IGBP1 IGF2BP2 IL11RA ISM1 LBH LGI4 MAP2K2 MAP2K6 PTX3 RAB12 RAP2A RBM3 RIMS4 SSH2 STAT6 TNFRSF19 TPT1

Column: JCB_202111137_TableS2.xlsx-NAD_Downregulated_genes_GO_BP-Unnamed_98
Genes (25): CHRDL1 COL21A1 COL7A1 CRABP2 DAAM2 DAB2IP DALRD3 DYNC1I2 EFEMP1 JADE1 MEIS3 MOXD1 PEBP1 PLCD1 PRPF6 PRRX1 RASSF9 RCAN2 SCD5 SH3D19 SPTBN4 TIAM2 TMEM64 TRNP1 VEGFD

Column: JCB_202111137_TableS2.xlsx-NAD_Downregulated_genes_GO_BP-Unnamed_99
Genes (25): ADAMTS7 ARL6IP5 ATP10A DMD DYNC1I2 EEF1B2 FGFR2 HACD1 HECW2 HGF KCNMA1 LMO3 MAGI2 MAP2K6 MCCC1 MECOM MYLK NES NFIA PLCD3 SESN3 TOB2 TP53I11 VIT ZBED3

Column: JCB_202111137_TableS2.xlsx-NAD_Downregulated_genes_GO_BP-Unnamed_100
Genes (24): AHNAK B3GALT1 CAMLG CAPN1 COL5A2 COL6A3 CRIP2 GHR JPH2 MAP4 MEIS3 NES NFATC4 NTRK2 PCSK5 PDE3A PHB2 PRKN PSMG2 SCD5 SH3BP5 TGFBR3 TNFRSF19 TPT1

Column: JCB_202111137_TableS2.xlsx-NAD_Downregulated_genes_GO_BP-Unnamed_101
Genes (22): ADAMTS1 ADAMTS7 ADM CRABP2 DDAH2 EHD2 FBN2 GAPDH HACD1 IFT52 KIF7 LBH MAP2K2 MECOM NTNG2 PEBP1 PHF19 RECK SMYD2 TCF7L1 TIAM2 TUBA1A

Column: JCB_202111137_TableS2.xlsx-NAD_Downregulated_genes_GO_BP-Unnamed_102
Genes (23): ADGRA2 B3GALT1 CACNB2 CEP70 COL1A2 CUTC KCNK2 KCNMA1 MAP2K6 MAP4 NTNG1 PEBP1 PPP1R14A PRODH PRRX1 RAB12 RNF144B TOX TPT1 TSPAN8 TXN2 WARS2 ZEB1

Column: JCB_202111137_TableS2.xlsx-NAD_Downregulated_genes_GO_BP-Unnamed_103
Genes (20): ACSF2 ARL6IP5 CRTAP DCTN2 ECPAS EEF2K GHR HAUS5 HDAC7 JADE1 LOX MAP2K6 MMS19 MYO10 PALM PBX1 PSMG2 SMARCD3 TNFRSF19 TUBA1A

Column: JCB_202111137_TableS2.xlsx-NAD_Downregulated_genes_GO_BP-Unnamed_104
Genes (18): AGTR1 BMPER CEP70 CILK1 CRYAB DDAH2 EEF2 FBXL7 HECW2 HSPB7 LMCD1 LRP4 LRRN3 MECOM PFDN5 RTN4RL1 TGFB1I1 TNFRSF19

Column: JCB_202111137_TableS2.xlsx-NAD_Downregulated_genes_GO_BP-Unnamed_105
Genes (16): ANGPT4 CDKN1C CRABP2 GPHRA HAUS5 IL17D KCTD10 LMCD1 MAP2K6 PLEKHF1 PPL PPP1CB PRODH RWDD1 TBC1D22A VEGFC

Column: JCB_202111137_TableS2.xlsx-NAD_Downregulated_genes_GO_BP-Unnamed_106
Genes (15): C5 CTDSP1 DRAM2 EEF1A1 GPHRA HDAC5 KNSTRN MAP4 PARD3B RTN4RL1 TNFRSF19 TSPAN14 UNC93B1 USP13 ZBED3

Column: JCB_202111137_TableS2.xlsx-NAD_Downregulated_genes_GO_BP-Unnamed_107
Genes (13): AXIN2 NPTXR PRUNE2 RAB30 RASL10B SASH1 SFRP4 TIAM2 TIMP4 TNC VEGFD ZBED3 ZEB1

Column: JCB_202111137_TableS2.xlsx-NAD_Downregulated_genes_GO_BP-Unnamed_108
Genes (14): COPZ2 DMD DOCK11 EFEMP1 IFI27L1 LASP1 LOXL3 MYLK PBX1 PHKB RBMS3 RCAN2 RRAS SH3BP5

Column: JCB_202111137_TableS2.xlsx-NAD_Downregulated_genes_GO_BP-Unnamed_109
Genes (11): ALPK2 ARHGAP23 BTG1 DPT FRZB OPHN1 RBM3 ROR1 TGFBR3 TUBA1A USE1

Column: JCB_202111137_TableS2.xlsx-NAD_Downregulated_genes_GO_BP-Unnamed_110
Genes (8): ADAMTS1 AMOT APBB2 AQP3 COL16A1 CRYAB DALRD3 RTN4RL1

Column: JCB_202111137_TableS2.xlsx-NAD_Downregulated_genes_GO_BP-Unnamed_111
Genes (7): ADGRA2 DOCK10 EEF1B2 NID1 NPTXR SORT1 SUN2

Column: JCB_202111137_TableS2.xlsx-NAD_Downregulated_genes_GO_BP-Unnamed_112
Genes (8): CDKN1C CSPG4 ECM2 HDAC7 MAP2K2 RBFOX2 SYNE2 TMEM64

Column: JCB_202111137_TableS2.xlsx-NAD_Downregulated_genes_GO_BP-Unnamed_113
Genes (8): BMPER CCDC80 CTDSP1 FGF7 PRKD1 RIMS4 SH3RF2 TOB2

Column: JCB_202111137_TableS2.xlsx-NAD_Downregulated_genes_GO_BP-Unnamed_114
Genes (8): ANGPT4 FBLN2 GLUL GRIA1 LGI4 LMNA NAV3 PDE3A

Column: JCB_202111137_TableS2.xlsx-NAD_Downregulated_genes_GO_BP-Unnamed_115
Genes (8): ANKRD28 C5 IDH2 KLF15 LMO3 PLD2 SDK1 SIX1

Column: JCB_202111137_TableS2.xlsx-NAD_Downregulated_genes_GO_BP-Unnamed_116
Genes (8): ATP2B4 DCLK1 LBH MMP28 MYO1D NAV2 SASH1 TENM2

Column: JCB_202111137_TableS2.xlsx-NAD_Downregulated_genes_GO_BP-Unnamed_117
Genes (6): CAMK1D METRNL NCAM2 PLPP1 RRAS SGCD

Column: JCB_202111137_TableS2.xlsx-NAD_Downregulated_genes_GO_BP-Unnamed_118
Genes (6): APCDD1 BTG1 FLNB NTM SCD5 TOX

Column: JCB_202111137_TableS2.xlsx-NAD_Downregulated_genes_GO_BP-Unnamed_119
Genes (6): APBB2 HACD1 IGFBP3 IL7 JDP2 SCIN

Column: JCB_202111137_TableS2.xlsx-NAD_Downregulated_genes_GO_BP-Unnamed_120
Genes (5): ACVR1C B3GALT1 DOCK10 GPD1L LIMS2

Column: JCB_202111137_TableS2.xlsx-NAD_Downregulated_genes_GO_BP-Unnamed_121
Genes (5): CAT FSTL3 HSPG2 RBFOX2 STAT5A

Column: JCB_202111137_TableS2.xlsx-NAD_Downregulated_genes_GO_BP-Unnamed_122
Genes (5): ACAA1 LDB2 MYL9 NDST1 SH3RF2

Column: JCB_202111137_TableS2.xlsx-NAD_Downregulated_genes_GO_BP-Unnamed_123
Genes (5): LRFN5 LTBP2 NAV3 NPR1 PODN

Column: JCB_202111137_TableS2.xlsx-NAD_Downregulated_genes_GO_BP-Unnamed_124
Genes (5): AKAP12 CAVIN1 LRFN4 PLD2 PRELP

Column: JCB_202111137_TableS2.xlsx-NAD_Downregulated_genes_GO_BP-Unnamed_125
Genes (5): ANXA6 ASPA C1QTNF1 MMP28 RASSF9

Column: JCB_202111137_TableS2.xlsx-NAD_Downregulated_genes_GO_BP-Unnamed_126
Genes (5): CAMK1D PHB2 PLEKHA2 PRKAG2 PROS1

Column: JCB_202111137_TableS2.xlsx-NAD_Downregulated_genes_GO_BP-Unnamed_127
Genes (5): APCDD1 CYTH3 IFT52 KANK2 SLC44A2

Column: JCB_202111137_TableS2.xlsx-NAD_Downregulated_genes_GO_BP-Unnamed_128
Genes (5): CD248 IGFBP3 IMPDH2 NOP53 PEAR1

Column: JCB_202111137_TableS2.xlsx-NAD_Downregulated_genes_GO_BP-Unnamed_129
Genes (5): AASS ACVR1C RAB12 TMEM8B TNS1

Column: JCB_202111137_TableS2.xlsx-NAD_Upregulated_genes_KEGG-Unnamed_9
Genes (14): ALG3 B3GNT2 CCNE1 CHST15 CTSB DHCR7 ENTPD4 HLA-C HLA-DRA HSP90AA1 HSPA5 TAP2 TNFRSF10B VEGFA

Column: JCB_202111137_TableS2.xlsx-NAD_Upregulated_genes_KEGG-Unnamed_10
Genes (15): ABCC5 CCNE1 CDKN1A CHPF2 CHST1 ENTPD4 FDFT1 HIF1A HLA-DOA HLA-DRA MGAT4B RRM2B SRPRB TNFRSF10B TNFRSF10D

Column: JCB_202111137_TableS2.xlsx-NAD_Upregulated_genes_KEGG-Unnamed_11
Genes (14): ABCC10 ALG1 ATP6V0A2 CDKN1A CSGALNACT2 DDIT4 HLA-DOA HLA-DPA1 MSMO1 POLR3A RRM2B SEC11C TNFRSF10A TNFRSF10D

Column: JCB_202111137_TableS2.xlsx-NAD_Upregulated_genes_KEGG-Unnamed_12
Genes (11): ATP6V0B CHST7 HLA-C HLA-DPA1 HSP90B1 MOGS NGF POLR1B SC5D TNFRSF10A TNFRSF10B

Column: JCB_202111137_TableS2.xlsx-NAD_Upregulated_genes_KEGG-Unnamed_13
Genes (11): AGA HLA-C LIF MICA NKX3-1 PECAM1 PMAIP1 PNP PTPRN SQLE TUSC3

Column: JCB_202111137_TableS2.xlsx-NAD_Upregulated_genes_KEGG-Unnamed_14
Genes (6): AMPD2 HSP90AA1 NPC1 OSMR PVR VEGFA

Column: JCB_202111137_TableS2.xlsx-NAD_Downregulated_genes_KEGG-Unnamed_9
Genes (12): ACTB ALDH7A1 ASPA C5 ITGA9 JUN MET MYLK PDGFRA PIK3R1 PLD2 RPS6

Column: JCB_202111137_TableS2.xlsx-NAD_Downregulated_genes_KEGG-Unnamed_10
Genes (19): ACAA1 ACTG1 ALDH1A3 ASPA C1R CFL2 GLUL ITGA8 JUN LAMA2 MAP2K2 MET MYL9 PDGFRA PIK3R1 PLPP1 RPL35 STAT5B TCF7L1

Column: JCB_202111137_TableS2.xlsx-NAD_Downregulated_genes_KEGG-Unnamed_11
Genes (27): ACADS ACTB ALDH1A3 ALDH3B1 ASS1 AXIN2 BCL2 C1S CACNA1C FAU FLNA HGF IGF1 JAM2 LAMA2 LAMB1 MAP2K2 MECOM MET MYL9 NFATC4 PLPP3 PPP1CB STAT5A TCF7L1 VCL WASF2

Column: JCB_202111137_TableS2.xlsx-NAD_Downregulated_genes_KEGG-Unnamed_12
Genes (29): ACTG1 AGTR1 ALDH3B1 ALDH4A1 ALDH6A1 BCL2 CAMK2D CAV1 CDK6 CFD EFNA5 FLNB GAPDH GSN HGF IGF1 JAM3 LAMB1 LEP LPCAT2 MAP2K2 MET MYL5 PIK3R1 PLD2 RPL13A STAT5B TCF7L1 VEGFD

Column: JCB_202111137_TableS2.xlsx-NAD_Downregulated_genes_KEGG-Unnamed_13
Genes (31): A2M AXIN2 BCAT2 BPGM CACNA1C CACNA1G CAMK2D CDK6 CLDN11 DMD EPHA3 HGF HNMT LAMA2 LAMB1 LEPR MAP2K2 MYL5 MYLK NFATC4 PRODH PTK2B RPL10A RRAS SCIN STAT5A STAT5B THBS1 VEGFC VEGFD WASF2

Column: JCB_202111137_TableS2.xlsx-NAD_Downregulated_genes_KEGG-Unnamed_14
Genes (28): AGTR1 CACNA1C CAMK2D COMP DAAM2 EPHB6 FGF7 FGFR2 GHR IGF1 JAM2 JUN LEP MAP2K2 MCCC1 MYL9 NCAM2 NTRK2 PLD2 PROS1 PTK2B RPL3 RXRA SGCD STAT5A TCF7L1 VCL VEGFC

Column: JCB_202111137_TableS2.xlsx-NAD_Downregulated_genes_KEGG-Unnamed_15
Genes (22): ARHGDIB CACNA1C CACNB2 CAMK2D COL1A2 FGF7 FGFR2 IL7 JAM2 JAM3 LEPR MAP2K2 MAP2K6 MASP1 MET NPR1 NTNG1 PLPP1 PPP1CB SFRP1 TCF7L1 VCAN

Column: JCB_202111137_TableS2.xlsx-NAD_Downregulated_genes_KEGG-Unnamed_16
Genes (19): ALCAM CACNB2 CDK6 CLDN11 COL3A1 DMD GHR HGF IL11RA JAM3 PDE1C PIK3R1 PLPP3 PLXNB1 PRKG1 RPL7 RRAS SFRP4 SORT1

Column: JCB_202111137_TableS2.xlsx-NAD_Downregulated_genes_KEGG-Unnamed_17
Genes (16): ASAP3 CACNA1C CLDN11 COL5A2 DMD EXOC4 IL7 IRAG1 NLGN1 PDE1A PDGFRA RPL7A SGCD SLIT3 STAT6 VEGFD

Column: JCB_202111137_TableS2.xlsx-NAD_Downregulated_genes_KEGG-Unnamed_18
Genes (15): CACNB2 COL6A3 IL11RA KCNMA1 LMNA MAGI2 MARCKS MYL5 NFASC PHKB PTK2B RPL8 SEMA3E SGCD VEGFC

Column: JCB_202111137_TableS2.xlsx-NAD_Downregulated_genes_KEGG-Unnamed_19
Genes (12): BCL2 CNTNAP2 COL11A1 INHBB LMNA MECOM MYL6 MYO10 PLCD3 RPL9 TCF7L1 VCL

Column: JCB_202111137_TableS2.xlsx-NAD_Downregulated_genes_KEGG-Unnamed_20
Genes (10): ACTA2 CACNA1G LAMA2 MAP2K2 NRCAM PLCD1 RPL10 TNC TNFRSF11B TPM1

Column: JCB_202111137_TableS2.xlsx-NAD_Downregulated_genes_KEGG-Unnamed_21
Genes (10): ATP2B4 CALD1 CNTNAP1 FGF7 IGF1 NFATC4 RPL11 TNFRSF19 TNXB TPM2

Column: JCB_202111137_TableS2.xlsx-NAD_Downregulated_genes_KEGG-Unnamed_22
Genes (7): FGFR2 HSPG2 LAMB1 NTRK2 PPP1R14A RPL12 TPM4

Column: JCB_202111137_TableS2.xlsx-NAD_Downregulated_genes_KEGG-Unnamed_23
Genes (6): CFL2 MAP2K6 PRKAG2 RPL13 TCF7L1 THBS1

Column: JCB_202111137_TableS2.xlsx-NAD_Downregulated_genes_KEGG-Unnamed_24
Genes (5): COMP HSPB1 MECOM RPL15 WASF2
